Source: Rummagene, which extracts columns of genes from supplementary tables. Genes are given as human symbols even where the study used another organism, and not in the table's order.

Genes (95): ITGAL GZMM FBXO11 ITGAV CXCR3 IRF3 SAMSN1 CD160 OGT CD7 RAB10 IFITM3 CD48 PPP2R5A LAG3 TAX1BP1 EXOC6 TFRC ICOS GDI2 GNLY CREG1 CKLF FYN RAB31 CAMP ARPC5 LTF LONRF1 BMI1 CAB39 SCAMP1 CCL5 CLEC12A ARG1 ACTR2 BCL2L1 PTGS2 RBX1 GOLGA7 GMFB ACTN4 CLIC3 TPM2 RPS24 IL2RB GASK1B CD52 RPLP0 S100A8 CD58 GZMH AP1S2 PRF1 ANXA1 PROK2 ELANE PSMA4 HPSE NFKBIZ PTEN TPT1 KLHL2 CAPZA2 UBA1 ATP8B4 SPTAN1 COMMD3 LY96 TLR10 TLR8 S100A12 YPEL5 ABCA1 CLEC4A TLR6 PJA2 FBXO4 LYZ CTSK ATP7A NKG7 CMTM6 JUP PTGDS RASGRP3 ALCAM CD3E PLXNA3 IFNGR1 ATP6V1G1 MS4A6A GZMB GCA HDC
Column: Data_Sheet_9.XLSX-immune_related_hub_genes-List_of_5_Immune_related_hub_genes
Caption: Click here for additional data file

Genes (766): DCAF12 KLHL7 EXOSC9 ATP10D NR4A3 TBX21 CYBB CD40 CTSD FCRL1 CFLAR KIRREL3 VIM COL23A1 PTGER2 FABP1 CD22 KANK2 CBX6 CTSG CD300LF BST2 TREML4 ALDH3A2 CSF1 ALDH9A1 DPYD VNN1 CHST15 PKM MAN1B1 EIF1 PTGS1 CCDC88A CSNK2A2 GZMA CNR2 ADAM12 SOX5 UBD HIVEP2 GPX1 CMA1 SELP BLK ALCAM CCL14 AMPD2 CD200 CCL26 SIGLEC8 SIK1 KLF5 NEFL GFPT2 IL23A S100A12 CNR1 HSD11B1 IFT80 CD180 STAT5A CD86 ATM RDX AXL CMKLR1 FERMT3 GATM GATA2 CTPS1 PARVG CXCR4 NCF1 IL4R MMP12 GEMIN6 SYNM FTL ANK1 PLEK PILRA TRADD LGMN RPS24 DARS1 PGGHG FOXP3 RTKN2 KIR2DL1 CCT6B SLC25A37 CLTB C1QB CFHR3 LRRC42 TRIB2 DNAJC12 CEACAM8 SLC6A4 CYLD MS4A1 TIPIN HRH1 MGAM LIPA MSRB1 RNF125 SLA ST3GAL6 HDGFL2 S100A8 ATP6V1A CRTC3 FUCA1 ITGB1 TNFRSF11A MYC MAGED1 EXOC6 GRB2 KIR3DL1 CLIC3 TOGARAM2 CD36 F13A1 IL18BP FCGR2A TCL1A FCRL2 FCGR2B SIRPA LRRC32 TRAF3IP2 CD3E UBASH3A TRAT1 ST8SIA4 DAB2 COL5A3 S100A9 CD59 SIGLEC7 RGS16 FCAR DDX55 GPR27 C2CD4A ARHGAP25 ARL1 BCL2 PTGDR2 P2RY10 CD209 STX4 NIBAN3 IL17C ADA2 RUNX2 METRNL SLC18A2 RPS9 GPR65 LCORL CLEC9A XPO6 IKZF1 FKBP4 SCG2 CD63 SIGLEC14 CD47 HS2ST1 TAGAP ELMO2 CD37 TFEC CRTC2 NME8 TNFRSF10C KLRG1 CEACAM3 HELLS GLUD1 P2RX5 LAMP3 LONRF3 PHLDA1 GNG7 GASK1B EZH2 LRP1 ZEB2 CXCR6 CDH3 HDC HEY1 MLST8 PDE6C APOL3 NOL11 TNFRSF1A C5orf15 IL17RE ICAM3 PLAU PTGIR ACADM GSS FGF2 PDCD1LG2 CTSS WNT5B LCK LAIR2 TAL1 CD96 SPP1 SLC7A7 PSMC4 TREM2 LIME1 TNFRSF6B CDKN3 EMP3 AHNAK C5AR2 DAXX SIGLEC1 MDH1 CAPZA1 FCRLA BACH2 FN1 CR2 IL1RN HSPA6 ADGRE3 ALOX15 IVNS1ABP TREML1 ITGA4 FGF18 PNOC CSTA BMI1 ESCO2 CD70 AKT3 GUSB STAT5B ADAMTS12 INPP5F EIF4A1 ADAMTS3 CLCN5 FCRL4 EGR3 GAB3 SPCS3 RETREG1 IRAG2 LSP1 RAB1A RAET1E FOSL1 CLEC1A PDIA4 LMNB1 COL4A4 CXCL1 CD101 HAVCR1 CD83 CDK5R1 SP100 FABP5 RPL37A CCR5 IL10RB RGS1 CLEC5A PDGFRL DACH1 ATP5F1A RRAGD TNFRSF17 RARA ENPP1 SORL1 KRT23 SRA1 HS3ST1 ITGA9 SKAP1 CA2 BCL2L1 HIGD1A MOCOS CCL21 CTBS VCAM1 KIF11 ADCY9 MMP25 CD52 CD8A RHOA BRIP1 ASGR2 IFITM2 HLA-DPB1 PDPN FLT3LG RNASE2 IFI16 THBD RNASE3 IL2RB NPL CCL4 STEAP4 FBXO30 SIT1 CCR7 CARD8 RAB38 FZR1 AKR7A3 GLIPR1 PIK3IP1 ATP6V1B2 MPL AIF1 HLA-DQA1 CD79B PDCD1 IL3RA BZW2 KLRF1 GRIN1 IL12A RPS7 DAPK2 CD27 CD53 ADAM8 PRSS23 PQBP1 ADAM28 CD69 DEPDC5 LILRA5 USP9Y TEX264 CDC25C CYP27A1 LDB3 SELE FCER1A DAPK1 NAA16 LAMC1 COL4A1 CCL13 FST KRT80 SIGLEC9 ENTPD5 RETNLB RRP12 TNIP2 IARS1 ACAP1 FCGR3A GIPR FURIN KNTC1 METTL21A IDH3A NCAM1 FFAR2 ITGB2 PTGES2 CD19 FADD KIR2DL3 ITK HTR2B ERBB3 ATIC CAVIN2 MPZL1 GPR183 FCRL5 CDA CDH2 CD300LB FCRL3 PRC1 CLEC4C CSRP2 BIRC5 CEBPA TMED2 SIRPG NRP2 CD160 GZMM DLC1 MICAL3 ETS1 FZD2 DGKH MBP NRP1 MS4A6A ABCA1 CD1D PSAP FUT4 ACP5 TPK1 SETD7 SERTAD2 HUNK P2RY14 C1orf162 BBS12 CD6 BIRC3 HLA-DMB B3GALT2 FES CD33 CASP3 CETN3 C1QC RCSD1 IL26 CLEC17A PORCN VNN2 CFL1 CD151 HK3 CDC5L LAMP2 CHRM3 UPP1 HLA-DPA1 CSF1R ELMOD3 SEC14L1 GPRC5C IL34 IL17F BTN3A2 CLIC2 CD302 TACSTD2 DUSP6 NKG7 TLR8 TIMM13 CD3G TRAF1 GZMH CDHR1 RNF128 SNURF RAE1 AHCYL2 ASB2 INKA2 EXO1 TLR9 ACTN4 ISM2 CPA3 BCL6 FCGR1A L1CAM GPSM3 SLAMF9 LILRB5 ZCRB1 HLA-E GNAI1 AQP9 ANKRD22 CD2 PNPLA6 FCGR2C CCR2 ADRM1 ITGAM FPR2 GPR25 COX7A2L ZAP70 CD48 BASP1 UQCRB CREB1 NUF2 STAC CAMTA1 CAPG DRC2 CCL5 IGF1 MYL6B ABCD1 CSF2RA ASGR1 DLEU7 CLEC7A CALD1 OFD1 XRCC6 MICB ARHGAP15 CD300E FUT5 ABCB1 AMT YBX2 IGF2 FCGR3B DYNLL1 MMD CD207 MMP15 CCL3L1 SFXN3 DYRK2 TREM1 KRT86 CCL18 CREB3L4 CYTH1 CCL1 ANXA5 LTC4S NOTCH3 DDX17 MARCKSL1 NUCB2 C1orf54 IL17RC B3GAT1 CSF3R CXCR1 CDK5 FASLG DAPP1 CDC7 KIR3DL2 CSTB GABARAP CLEC4A RUBCN SIGLEC6 RNF141 SIGLEC10 IL32 CNPY3 NCR1 PTGS2 DOC2B GPR18 ITIH2 GLS2 IGFBP5 CD55 LST1 LTK SLC15A3 MFAP3L NFKBIA CSE1L TSLP ABHD3 KIR2DS4 MS4A2 SDCBP IL17RA DLL4 STAB1 RBMS3 KIR2DS5 CD72 KLHL21 TMBIM6 CLEC10A BTNL8 PELO ULBP1 FCRL6 PDCD6 HNMT FSTL1 REPS1 GPT2 CREB5 TYRO3 SMCO4 BST1 NCR2 HOXA1 IGSF6 GM2A DHFR OGT EMP1 PROK2 MAK F11R AKNA BTN2A2 TNFSF14 DUSP14 KLRC1 BCL11B GMPR CD7 ALDH1A2 CENPF ABTB1 TNFAIP2 CSF2 DPP4 ITGA2B HAL AHSA1 NFATC2IP FCN1 MARCO DUSP2 CPM IL17A CRYBB1 OSBPL1A SH2D6 CCL20 B3GALNT1 ATP5F1B SIGLEC5 NCOA4 MICA MNDA MC5R UPK3A WIPF1 TOX4 APOBEC3A ITGAL F12 HAPLN3 ACTR3 ICAM2 ADGRE1 DAZAP2 CCR9 CD109 FPR1 KDM4C NDUFB9 PSAT1 CNPY4 GZMK CD4 ZCCHC2 C3AR1 EIF3M KIR2DS2 ITGB4 C2CD4B FRAT2 MAPK7 UBA52 HVCN1 FCER1G CD68 ACTG1 GDE1 NOS2 SAV1 GNLY AICDA MINPP1 CASQ1 LGALS1 ATP5MG SH3KBP1 PLA2G4A KIR2DS1 AQP3 CXCR2 IRF1 ENC1 PKD2L2 SLC35B3 TXNIP NTRK1 ENG CCL23 AHCYL1 MRC1 PTRH2 IL21R EVI5 IL5RA CRTAM CFP CCNA1 GSTA4 HSPA4 CCNB1 CYP27B1 CYRIA HLA-DOB DOCK9 THUMPD2 CD38 TIGIT ARHGAP10 FRMD4A RALB KIR2DL2 HLA-DQA2 CASP5 HSPB6 STAP1 RYR1 FYN GPR137B RAB27B PHRF1 CD84 SPIB FGF7 TMPRSS3 SAMSN1 HDAC9 ILDR1 SELL CCL3L3 PRDX1 CD3D C1GALT1C1 GATA3 AIM2 PDE4B CHST12 FOSB GREM2 CD14 ABAT SMAD4 CCNA2 CTSZ DAB1 GBP3 S100A4
Column: Data_Sheet_9.XLSX-pancancer-List_1_of_Pancancer_immune_metagenes
Caption: Click here for additional data file

Genes (1375): IL4 JAK2 HAMP GPHA2 DEFB104A SEMA6C ENDOU CAMP PPP3CC PLAAT4 TLR7 CALCRL HTR3A CD22 HLA-DOB ULBP1 FGF17 IL9R PPP4C HTR1A ADRB1 LAT BPIFB4 IFNL1 TNFRSF6B HLA-F TBK1 C5 TNFSF15 CCR3 PNOC IKBKG BCL10 UCN3 NR4A3 C8G LCK BMP1 ESR2 FGA LMBR1L LIMS1 OPRL1 PPY TNFRSF10B SDC2 CCR5 GLP1R PGR TPT1 BPIFA1 TMSB4X BMP8B MBL2 IL22RA2 PENK CD8A CBLB CRABP1 DEFB104B MC4R PSMD3 IL12B HLA-DRB4 GIP LBP MAP3K8 AIMP1 TNFSF8 CSRP1 IL31RA FGF1 PTK2B SDC1 NR1I2 DEFB4B LTF FAM3C LTBP3 GDF10 SEMA6D VDR GMFB AVPR1B OSTN IRF7 NR6A1 ACKR4 CXCL13 PSPN NGFR NPPA DEFB103B IL12A INSR TGFBR2 FCGR3A ECD CLEC11A AKT3 CRLF1 TNFRSF4 CREB1 LCN10 GDF9 ACTG1 IL19 IL1A IFNLR1 ROBO3 LOC102723407 VEGFD SOS1 CASP3 BRAF RBP4 ELANE PAK5 ACVR1C CXCL14 CXCL3 CGB7 FABP3 OSMR TNFRSF11B NAMPT IL33 KIR2DL1 NR5A1 HLA-DMA OPRD1 ADM TSLP AVPR1A JAG1 CCL23 IRF1 IL1R2 CXCR5 GPI CST4 DEFB103A CD40 AQP9 PTPRC GALP MAPK1 TKFC IFNA17 UCN CXCR3 PLCG2 IL20RB TNFRSF13C CER1 TAFA2 MIF PIK3R2 VTN NDP S100A5 TPM2 GREM2 SYK PML NR3C1 TAFA5 LYN SAA1 CCL1 NRG3 CMTM1 HSPA2 IL17C FABP12 XCR1 HTR3E ACKR3 DEFA5 ADM2 CSF2RB C3 PSMD4 CTSS RABEP1 CCR10 IFNGR1 APOBEC3G IL3RA SFTPA2 C5AR2 SORT1 IL17RC LIFR CXCL12 TGFB2 ARG2 RORA TNFRSF19 FSHR CCR4 LTA HGF IL6R TNFSF12 FASLG TNFRSF10A PPP3R2 TNF GNRH1 SOS2 DEFA1B MX2 CCL17 MMP9 NR0B2 PGF ULBP2 KIR2DL4 TNFAIP3 DEFB130A DEFA6 ARRB1 LEPR ISG20 CMTM7 TRIM27 PRKCB AMH INSL4 MR1 TNFRSF9 CCL24 PPP3CB CMTM8 CD1A GAL PGC PIK3CA PTGER4 SLC29A3 PSMD5 PGRMC2 LHB INSL6 CCR7 BPIFB1 DEFB136 NFAT5 IL13RA2 PDGFA HMOX1 IFNG RORB IL17B INSL3 BMP4 SHC4 HLA-C TCF7L2 PAK4 UNC93B1 IFNA5 FGF23 PDCD1 BMPR1B CCR6 NCK2 CXCL2 PTPN11 FLT3LG PIK3R1 TNFSF11 APOBEC3C CXCR4 CMTM5 PRF1 F2RL1 MSTN LCNL1 ANGPTL2 HNF4A PSMB8 FCGRT CXCL6 TEK MAP2K1 VEGFB IFNA16 SEMA7A ANGPTL7 CORT ACVR1B TUBB3 GH2 COLEC12 BMP6 PTGER1 MASP2 TIE1 SFTPA1 ALB IL1B PTGS2 ITGAL SERPIND1 TNFSF13 ESR1 TMSB4Y SEMA5A ANXA6 NPR3 CD244 CCL4 ANGPTL6 MICB DCK GDF11 JUN IL23A PTGDS EGFR KLRC3 TNFRSF12A CR2 IL24 RLN2 CSF3R KIR2DL5A BPIFB3 HLA-DQA2 IFNA7 CCL16 SFTPD ADA2 S100B GPR33 KLRC1 EDN2 BID FLT3 PGLYRP3 GIPR CRLF2 RELB CACYBP WFIKKN1 OASL MARCO CHP2 NFATC2 MAVS MC2R AP3B1 RXFP3 IL3 ZYX CGA RNASEL RXRB LALBA ANGPTL3 HDAC1 HLA-DRB5 SBDS GBP2 BPI NCR2 IL36RN NDRG1 UCN2 SEMA4F SEMG2 SOD1 PSMD1 ORM1 PSMC6 REG3G IFNA13 SDC4 DEFB135 TNFSF9 NOX5 TNFSF4 CIITA CD28 IFNA14 CCL3L3 ERAP1 NCOR2 FABP4 IL36A SLIT2 S100A13 CGB3 BMP15 TOR2A STING1 CMA1 ARTN AMBN PSMD2 ADIPOR1 A2M FGFR3 PLXNB3 HCST PPARD EED PRKCG FGF2 MCHR2 CNTF AGTR1 PIK3R5 TRPC4AP PTHLH SHC3 CCL2 TLR2 ADCYAP1R1 PLXNB2 PTGDR INHBB PTH BPIFA2 POMC GALR3 CCL4L1 DAXX TRHR DEFB105B CCN2 PI3 IL25 LTB4R2 IL36G IL27 HCK ZAP70 BPHL CHP1 FGF12 CD247 CALR INHBC TRH PDGFRL CLEC4M IDO1 NRP1 CD48 RARA NR2F1 CRLF3 CTF1 NR1H3 LCN9 PF4 CHGA MAP3K14 CCL19 CCRL2 INPP5D IL18 GHR FAS KLRD1 PTAFR APOM DEFB121 GNRH2 GRAP2 DEFB113 MX1 SLC40A1 CCL8 CXCL11 NUDT6 GNRHR TLR4 SLC22A17 CSF2 PDIA2 MICA XCL1 CRHR1 CGB2 VGF TAPBPL FGF22 FPR1 FABP9 PTPN6 VIP S100A8 GDF15 FGR DEFB114 CD1C CXCL8 LOC102724971 ANGPTL1 ECPAS CSK CALCR TAFA1 LTBP1 LTBR BLNK IKBKB SPINK5 CRIPTO3 PAEP TGFBR1 ITGAV LTBP2 FGF14 RIGI CAT CD3G RABEP2 S100A10 PROC HSPA4 ADIPOQ LTBP4 PRLR PLSCR1 AVP SH2D1A IL17RE CD3D PSMC5 SCGB3A1 LCN8 ELAVL1 FGF10 CALCA SCTR SEMA3A MPO KNG1 GPER1 C5AR1 NRAS RNASE7 GH1 TRIM22 FGF5 LCN2 CHIT1 S100G VAV2 PRL PSMD11 PDGFC STAT1 HSPA1A RBP1 NR1D2 NPY OAS1 NCR3 IFITM1 GSK3B IL17RB SPP1 PSMD14 OBP2A ESRRA NFKB1 OGFR IFNA10 TGFB1 HLA-DRA LGR5 NRG1 ANOS1 HTR3B PPIA PDK1 REG1A PLAU SEMA6B CRIPTO TINAGL1 NFYB IL22RA1 HSPA5 PLXNB1 IL7R MMP12 DES SLC10A2 KIR2DS5 LIF EPOR PMP2 GREM1 ADIPOR2 TGFA DEFA4 RAET1G HLA-DQA1 CCL3L1 DEFB106A IL1RN GDF6 UTS2 ILK NTF3 OLR1 LECT2 THBS1 TNFRSF10C SLC11A1 IFNB1 LHCGR MTNR1B EREG CDC42 PAK6 DEFB125 TAP2 BRD8 STC1 IL26 ESRRG NOD2 KLRC2 EGF S100A12 FCGR2B NEDD4 TNC RELA HDGF GHSR PRTN3 HLA-B CD320 RBP2 NLRX1 SEMA3D NOS1 IGF2R SEMA3B JAK1 SDC3 HSPA6 CETP DEFB119 IL17RD VIPR1 PLXND1 PTGDR2 CSF1R GDF3 XCL2 CD3E RAC1 PAK3 HLA-E PIK3R3 DUOX1 TYROBP IL21R NR4A2 IFNAR2 IFNE IGF1R CMTM3 HSP90AB1 CRABP2 SLIT1 NR3C2 SH3BP2 CCL27 FGFR4 S100A16 PTGFR CMTM6 OXT PRLHR PRKCA GDF5 UBR1 RXRA IL12RB1 HSP90AA1 NTF4 BPIFB6 PSMD13 SOCS1 BST2 SERPINA3 CBL CCL14 DDX17 ULBP3 RBP5 PLXNA4 FGFR1 RXFP1 PCSK1 KIR2DS3 BECN1 LRSAM1 CD79B FLT1 ISG15 CXCL16 CYLD WFDC2 FGFRL1 SEPTIN7 CGB5 IL15RA CCL18 ANGPT4 NODAL RASGRP1 MAP2K2 EIF2AK2 DEFA3 HSPA1B IL36R BMP3 CTLA4 NPPB HRG CCK AMELX FABP7 CD209 PPP3CA RLN3 PAK1 SEMA4A QRFP B2M TNFRSF13B IRF9 IL9 SEMA4B NOX4 FIGNL2 APLN LCP2 IL6 APLNR PF4V1 ADAR RHOA IL27RA SLPI DEFB130B IL22 CD86 CX3CR1 LCN15 KRAS PLXNA1 DEFB115 PSMC2 FURIN NEO1 IL10RA MPL NOX1 BMP2 ICAM1 IL11RA SCG2 VCAM1 PDGFRA CCL4L2 HFE HMGB1 SH2D1B SOCS3 KIR2DL2 TXLNA CARD11 GFAP DEFB134 DEFB110 HLA-DOA S100A6 BMPR1A ABCC4 RARB DEFB106B IL7 PMCH IFIH1 HNF4G CYSLTR2 TNFSF18 HLA-DMB CGB8 FAM3D FYN KITLG IL34 NR2C2 PYY ARAF PDGFRB GRK2 HLA-DRB3 KCNH2 FABP5 TMSB10 PLCG1 RETNLB NMB SPAG11A EPO GDF7 HLA-DPA1 TXK PGLYRP1 IL17RA BMPR2 OPRM1 S1PR2 DEFB118 FGF20 ACVRL1 NR2C1 PSMD7 FGF3 CD14 TAFA4 PDIA3 ICOS IREB2 PSMC3 CXCL1 FGF19 CANX IFNA6 RBP7 CXCR6 IL2 DEFA1 TNFRSF1A PDGFB IGL UBXN1 R3HDML DEFB123 LILRB3 CKLF S100A11 PDF SRC LACRT IGK HTR3D VEGFA ROBO2 FCGR3B SEMA3C NFKBIE BMP8A IAPP SLURP1 TLR3 TNFSF13B PTK2 GZMB CXCR1 ACTA1 AVPR2 BTK ADRM1 RFX5 GNAI1 NPPC HLA-DPB1 IRF5 TSHB PSMD10 GNLY TGFB3 DKK1 AEN DEFB127 ITGB2 PDGFD PLAUR S100A9 KLKB1 CD74 PIK3CG PTH2R TLR8 SEMA4G NPFF BTC IL18RAP FGF16 HJV TANK CCN1 NFATC4 KIR3DL1 ICAM2 GKN1 HTN3 DEFB116 TRIM5 IL4R INS IFNL2 RAF1 HBEGF SAA2 RASGRP3 CSF3 DEFB105A VIM DEFB108B RNASE3 CCL25 PSMD6 RXRG ACO1 CSH1 PAK2 SCT IL2RA PLA2G2A FAM3B PRKCQ CD70 FGF21 MAPK3 TACR1 CDNF CCL5 GALR2 CD8B FABP6 AGRP NR4A1 S100A2 FABP2 NFATC1 RARG MLNR IFNA1 CD1D HDGFL3 PPBP PLXNA3 CYBB GHRHR LTB4R OSM VAV3 IFNW1 TK2 VEGFC TYK2 CLCF1 KLRC4 SSTR5 IFNK IFI30 EPPIN CGB1 TNFRSF1B CDH1 CD4 IKBKE AR BMP7 DEFB131B BPIFB2 ELN VIPR2 HRAS PRDX1 TGFBR3 CSF1 IFNAR1 KDR OPRK1 CCL13 GRB2 EPGN GHRL NOX3 NCK1 PTH2 LTB HSPA1L TNFRSF25 IL17F SHC1 ADRB2 CSPG5 OXTR S100A7 RORC LCN1 FGFR2 CDK4 TAC1 OBP2B PCSK2 IL18R1 IFNA21 PRLH IFNA2 NMBR BACH2 ANGPT1 SECTM1 TNFRSF21 CXCL9 DEFB112 GUCA2A MCHR1 IGH HTN1 NR2F6 GRN PROK2 MLN ISG20L2 IFNA8 THRA CXCL17 LGR4 IL16 TNFSF14 STAB2 IL15 UTS2B APOD DEFB126 SSTR1 INHA PTH1R ITK NOS2 ROBO1 IL23R PTX3 GPR32 RSAD2 TMSB15B IL37 FGF13 MC1R CD1B PLXNA2 GDNF SP1 IFNA4 FOS NRG4 OGN MASP1 PI15 TNFRSF14 S1PR1 BPIFA3 NR1H4 BDNF DEFB128 NFYA NR0B1 NFYC CALCB MAPK8 SKIC2 TNFRSF11A EDNRB APOBEC3H IL20 NR1D1 LEFTY2 PPARA FPR2 IFNL3 IL2RG PIK3CD ANGPTL5 CYSLTR1 CRIM1 SST CTSG RFXAP DEFB131A IGF2 GCGR CMTM2 CCL15 DLL4 PROK1 PPP3R1 THPO LYZ NRP2 LGMN IL33R SEMA5B NFKBIB TCHHL1 GMFG NRG2 TMPRSS6 LEP CHUK BIRC5 AZU1 GLP2R NPR1 AHNAK NTS AGER SEMG1 ESM1 CTSE CMTM4 RAC2 CCR1 RAC3 IL21 ENG FGF9 AREG IL2RB TEC IL38 PIK3CB MAPK14 CD19 PLXNC1 DEFB132 IL11 PTGER2 TRAF3 RNASE2 MTNR1A NOD1 HTR3C IL13RA1 CXCL10 TG PROCR APOBEC3A PSME2 CD72 F2R STC2 FCN2 CCL3 TNFSF10 LANCL1 DHX58 LCN6 ACVR2B AKT2 GRP IL10RB S100A14 DEFB107A CCL11 TFR2 GAST CCR8 CTSB PLTP EDNRA CD81 SEMA6A ACKR1 RAET1L DMBT1 NR2E3 SEMA4C WNT5A FGF18 AGTR2 KIR2DL3 FGF7 CNTFR KL IL36B IL12RB2 MDK CD40LG TAP1 TNFRSF10D CMKLR1 SEMA3F CD79A RXFP2 EBI3 FSHB CTSL APOBEC3F CRP MET MSR1 NR1I3 ACVR2A TSHR S100Z KLRK1 SEMA3E BCL3 NFATC3 CCL7 IL1RAP RAET1E OSGIN1 S100A3 NRTN LCN12 CSF2RA NR5A2 AZGP1 NFKBIA EDN3 SEMA3G TLR1 CELA1 APOH IL17A KIR2DS4 S100A1 HLA-A MYDGF CCN3 LEFTY1 TAPBP ERAP2 IL31 FLT4 PRDX2 LGR6 CBLC RETN NR2E1 MC3R DCD IGF1 GHRH CX3CL1 IL13 UMODL1 EDN1 LMBR1 DEFB4A MANF KIR3DL2 AMHR2 IL5RA PSME3 IL5 CLDN4 NCR1 THRB KIR2DS1 CCL21 MUC5AC INS-IGF2 SPAG11B CCL28 C3AR1 HSPA8 DEFB124 GDF2 JAG2 IL10 FGF6 SHC2 ESRRB PGLYRP2 TFRC BPIFC CCL26 PSMD8 JUND CXCR2 VAV1 GCG ZC3HAV1 NFKBIZ RLN1 FCER1G CRHR2 BMP10 GPHB5 PSME1 MALT1 CHGB TNFRSF18 AGT PTGER3 FGF8 LEAP2 ORM2 MUC4 ACKR2 GDF1 TAFA3 HLA-DRB1 NGF ANGPTL4 PTN IL32 HLA-DQB1 CXCL5 PGLYRP4 PPARG TMSB15A INHBA ZC3HAV1L IRF3 DEFB1 HLA-G IL17D IL20RA SSTR2 PSMC4 S100A7A DUOX2 CSH2 FGF11 SYTL1 INHBE NR1H2 TNFRSF8 STAT3 SEM1 S100P CRH AKT1 PSMC1 DEFB107B DEFB129 RFXANK NR2F2 KIR3DL3 IFNGR2 LRP1 TYMP SEMA4D COLEC10 TNFRSF17 BMP5 PDYN CCL22 CCR9 CSHL1 IL6ST GPR17 FGF4 IL1R1 MIA INSL5 NENF MAPT CD1E LPA CCL20
Column: Data_Sheet_9.XLSX-ImmPort_Portal-immune-List_2_of_ImmPort_Portal-immune_metagenes
Caption: Click here for additional data file

Genes (2024): CD207 BAIAP2 PFKL ANAPC7 MRE11 UBE3C PIK3AP1 ARL8A IFNLR1 CSF3 MAPK10 BLNK HNRNPDL RAC2 KCTD7 EBI3 C4B_2 IL37 KIF2A SH3KBP1 BPIFB2 HLA-DPB1 HLA-C RNASE7 LY86 ANXA1 IL12RB2 PRKCB SLC27A2 CAMP SMAD3 C6orf120 TGFB1 RNF4 IFI35 IL11 IL6R FRMPD3 THOP1 RNASE8 UBA1 FTH1 KIR2DS1 TUBB1 DEFB129 FBXL20 BCL10 CD300LG CALML5 CD101 IL5 GPR75-ASB3 CD59 VCP UBE2D3 WASF2 TMBIM1 CYBA HIF1A LPCAT1 CA1 HVCN1 IMPDH2 RPS6KA5 ALOX15 IL21R DEFB115 LTF MYO9B HAVCR2 SOCS5 N4BP1 STX4 S100A1 C1QC USP14 UBE2E1 SP100 DUSP4 ANXA2 PIK3CB CXCL2 S100A11 TRIM32 DDX41 LTA FUCA2 SOS1 TNFSF15 NLRP1 FOLR3 XAF1 UBE3B H3C13 ABL2 KLRD1 UBE3A MYH9 KIF4B CYB5R3 PTK2 FCER1G GUSB ITLN1 IL23A DEFB113 SIGLEC8 SLC2A3 IKBKB POLR2L PAG1 CTNNB1 PSMA8 IL2 TMEM63A TIFA CD40 LIFR BIRC3 FCGR2A FPR1 NFATC2 CISH UBE2E3 APRT CCT8 KIF18A TUBB4A LPO DET1 KLHL21 CRACR2A RNF114 SEC61A1 RLIM CLEC2B ATP6V0C TUBB8 BPIFA2 IRAK2 PLAU NOS1 CDH1 S100A12 MGRN1 BST2 ABI2 IFI6 POLR3A IL18BP FLG2 PDPK1 AP1B1 C8A HPSE PRKDC ANAPC11 IRF4 AIM2 DYNC1I2 PPP2R1B CD300LB POLR3B FCGR3B STAT1 GLIPR1 CD14 SEC13 FBXO21 NLRP3 CCR2 RAB18 SPSB2 ITCH TUBAL3 CD274 IL22RA2 MAN2B1 TUBB6 CAND1 SELL QPCT PRKACB FADD DEFB121 BTK LRR1 NKIRAS2 PTPN2 ASB3 DOCK1 USP18 COTL1 NUP54 ADAM17 ELOB PSEN1 TBC1D10C PTPN4 KIF2C H3C8 SLAMF6 SH2D1A PANX1 EEF1A1 DPP7 CD300LD FLT3 NDN MUC12 RAB4B TP53 LBP MAP3K1 CD300C EGR1 XDH IFNA17 CXCR1 TRIM9 TUBB EIF2AK2 DCTN6 ANAPC5 NUP214 PSMA7 RELB FBXO2 OPRD1 TUBA1A IGF2R HLA-DQB1 DEFB107B GNLY PSMA2 CRCP FBXO22 SEC24C HLA-DRB4 TAB2 BECN1 PLCG2 PTPN23 TRAF2 SIKE1 LY96 IL25 RSAD2 S100A8 PSMC5 ICOSLG UBE2K ITGAM C5AR2 KIR3DL1 C1QA PSMD13 DBNL TRIM26 NECTIN2 MRC1 UBE2Q1 MT2A PSMF1 TRIP12 TNFRSF1B HERC1 DSC1 PRDX4 MAPK8 GBP4 HGF HLA-DRB5 CASP2 PRKCQ DEFB1 IL31 NUP85 FCN3 TRIM22 AGPAT2 CD99 A1BG MUC19 PRSS2 HLA-G LEAP2 ASB4 DEFA4 P2RX1 RAB37 ARSB IFNAR2 PSME2 RETN IL36A LOC107987462 TNFRSF18 POLR3H KCMF1 DCAF1 TLR7 SDC1 PILRB TICAM2 TRIM4 TPR TRIM62 GYG1 CNTFR TLR3 CTSG CCR6 KIF20A ELMO1 LNX1 CRTAM TNFRSF11B LRRFIP1 STK11IP ANO6 LAMP2 MUC20 FBXW11 SIGLEC9 PPP3R1 NUP98 ASB12 ISG20 CLEC6A EPX MASP2 MUC16 DSN1 TNFRSF11A PDXK TUBA1B CRK ABCE1 ARSA EIF4A1 DYNLL1 CCL4 LGMN YWHAB ITPR1 PIN1 ORM2 POLR3GL DEFA1 MMP2 VRK3 TLR9 GSTP1 NUP35 IL22RA1 VCAM1 KRT1 CD177 RNF213 SLC15A4 ATP6V1G3 DEFB110 IL1R1 JAK2 TOM1 BCL2L1 MCEMP1 RELA HECTD3 ASB5 IFNA8 ATG7 RAET1E CDC27 CFHR1 CCL3L3 RNF115 ASB18 MICB HUWE1 ARIH1 MUC6 ATP11A FBXW5 CSH1 IL13RA2 TLR5 PDE12 NCF4 LCP1 RBSN FCGR1A ITPR3 CD1C PPP2R5C IFITM2 NUP43 CCL22 RNF135 KBTBD13 ALOX5 PPP2R5B IL17F IFIT5 GGH NUP133 UBE2W FLNA ULBP3 FBXO17 MS4A3 PRKN TNFSF11 UBE2C PRLR MAP2K7 IL1B BTNL9 LILRB4 RAB6A DEFB105A AREL1 IL38 UBE2L3 UBE2D4 SLC2A5 RNF111 HLA-DPA1 CAMK2G EDA2R LYZ ADAR RAB10 TRAF6 PSMA6 H3C12 WIPF1 DEFB104B PRKACA COLEC11 LRSAM1 LYN CTSE AP1M2 VAT1 ASAH1 MASP1 DEFB130A POLR3E MMP8 FABP5 HLA-DRB3 TRIM6 CDKN1B FRK PRDX6 TTR ELANE YWHAZ IL16 PIK3CD UBE2L6 DEFB132 CD8A PGM1 COLEC10 KIF11 BATF MYO10 RAP1B POLR2K MID1 MGAM PSMD5 SERPINB10 FOXO3 RAB5B TOLLIP MGST1 SURF4 LIMK1 H3C4 RNF138 BTRC YPEL5 ATP8B4 DDOST CDKN1A ACLY CDC42 ASB7 TNFRSF25 COL1A2 CD86 HGSNAT ASB13 OAS2 CFHR3 RHOG SNAP25 ATP6V0D2 NHLRC3 IFIT3 FKBP1A OPRM1 ASB14 FBXW12 CD33 CLEC2D THOC5 IRF1 ENPP4 LAMTOR1 PSMB10 DYNLT1 TRIM68 HP MUC1 AOC1 POLR2H KLRC2 AMPD3 PAK2 FPR2 ZNRF2 IL12RB1 LAMA5 MAP3K3 DEFB130B MEF2C NOS2 HSPA8 MMP3 CCL3L1 CCR1 RORA CDC26 CCL20 SKP1 PSMB2 CTSA CYBB VPS35L PSMD10 PTPN22 CD80 CLEC12A KIR2DL3 CEACAM3 EIF4E3 ATP7A CARD9 IFNL3 NUP88 STAT5A TRAT1 SLCO4C1 FCER2 IL36RN PLEKHO2 LNPEP HLA-DQA1 MYC PTX3 CFI ALDOC MEX3C RIGI CAPZB ATF1 MCL1 CD36 ATP6V1H KLC1 CEBPD PSMD8 CTSH GRAP2 IL24 LRG1 COLEC12 FBXW4 FCN2 VAMP8 DIAPH1 IFNA7 ACTR3 DYNC1H1 PTPN14 ATP6AP2 MAGT1 UBE2V1 HLA-DOB UBE2R2 CD93 DEFB135 SPSB4 JAK3 SMARCA4 SEC22B TAX1BP1 COL17A1 STBD1 CUL3 PCBP2 MUC15 RCHY1 IFIT1 MAPK14 PEDS1-UBE2V1 UBE2D2 NFKB2 MYO1C ACTB POU2F1 RAB27A CRLF2 TRAF3 FGB DNM1 CAMK2A DEFB124 BPIFB4 BCL2 STX1A RNF19B CPB2 PTPRN2 ATP6V1B2 DYNLL2 GBP2 APP PSMD11 LTB CLEC7A STK10 PSMD9 DEFB126 UNKL CD200R1 CHGA RNF130 KIR3DS1 ATP6V1C1 FBXO27 DEFB103A KIF4A CD70 STING1 UBA3 IL32 TRIM17 PRG2 CKAP4 IL27 NUP188 RNF7 MTAP IL5RA BOLA2B KPNA5 BRWD1 KLHL3 ITPR2 RNF123 SEC31A TLR2 SEC24D KIR2DL4 DUSP6 POLR3G APAF1 S100A7A HNRNPA2B1 AP2A2 QSOX1 NLRX1 PPIE H3C10 CTLA4 YES1 DOCK2 SNAP29 HLA-B EEF2 IL9 C5AR1 IFNA10 IRF2 PRTN3 TRIM48 FAF2 RHOA STIM1 PPL NUP205 IFITM3 KPNA4 TARM1 PJA1 UBR2 ABI1 DEFA3 ATP11B AKT2 RAP1GAP RNF216 DNM2 EDA RAPGEF1 BCAP31 LILRA1 PVR ASB2 TREML4 ARHGAP45 TRIM41 ANAPC1 SIRPB1 CD1A GBP3 FBXL15 ALDH3B1 POLR2F CASP1 CEACAM1 CD28 RBBP6 SEC61A2 DEFB128 TSPAN14 CPN1 FLNB P4HB ICAM4 FBXO7 RNF125 DNASE1L1 PTPRB CCL2 PPP2R5E CTF1 PSMD12 LGALS9 CLEC10A CFHR4 MX1 C3 PPP2R1A PSMB5 NCF1 SIRPA STXBP2 TNFRSF14 PPP2CA NUP155 LILRA2 HLA-F NLRP4 RBX1 IST1 KIF3A PRKCD ULBP1 MSN IL17RA SIGLEC12 LTA4H TUBA4A CPN2 F2 GOLGA7 RNF25 TUBB2A MANBA DAPP1 SEM1 NCF2 LRRC41 THEM4 SH3RF1 SERPINA3 ANPEP TUBB3 TNFSF14 TRIM56 CD1B GBP1 RNF217 ABL1 KBTBD7 IFNA2 CHUK DEFB107A DEFB131A OSM BPIFB6 GH1 RNASEL TSLP EDAR GPI CD27 TNFRSF13B RNF41 IL1R2 TREML1 CD160 SOCS3 PSMC6 GSTA2 TNFRSF4 HECTD1 CXCL1 C6 DGAT1 KCTD6 TAB3 MADCAM1 CRLF1 DEFB4B ATF2 PADI2 ORAI2 CUL1 LCP2 MICA TRIM5 SEH1L PELI2 STAT6 SERPINB6 ITGAV IL31RA CD3E MAPK3 GAB2 CSF2RA FBXO31 HERC6 PRKCE SERPINB3 RAB24 VAV3 KLHL42 RORC KIF3B CR2 LILRA4 GSN CHI3L1 IL1A GAA SRP14 PAFAH1B2 MUC3A NCK1 DCTN2 IRAG2 TNFRSF6B CD3D HERC4 PML CXCL8 B2M SERPINB2 RNASE3 TRIB3 PYCARD AP2A1 PDIA3 CDC34 PSMB6 BIN2 XRCC6 CXADR IL20 FBXO41 PSMD6 HERC3 IL18 IKBKG IL17C SNRPA1 FBXW9 CD3G FGA CSNK2B NRAS LAMTOR2 DEFB106B CREB1 ACAA1 KIF5A FBXO30 PIGR SUGT1 TRIM37 IL20RA DEFB118 CFH IL9R GHDC TCIRG1 CTSC TREM2 PTGS2 DDX3X P2RX7 DEFB4A PSME3 TNFSF13 SYK CAMK2D ATP6V1G2 S100P REG3G FBXL4 KIF23 ARPC3 PECAM1 TOMM70 H3C15 CFD SDCBP CAP1 KLRK1 MAPK13 SOCS1 PRR5 ILF2 CD55 POLR3F FYB1 PDZD11 ATP6V0E2 ITK RAB44 CCT2 MAP2K3 TWIST1 RIPK2 UBE2D1 AZU1 PSMD4 REL NCKAP1 HSPA5 ATP8A1 RAG2 STOM MEF2A PIANP ATP6V1A TNFSF4 SPSB1 NLRC4 EIF4G2 PTPN1 FBXO44 KLHL9 PLAUR LRRC14 CFP DEFA5 KPNB1 IL21 GZMM DEFB125 ARG1 IL12B CCL3 PSMB11 DYNC1LI1 IFITM1 MUC17 NFAM1 WASL SFTPA2 UBR4 FOS UBE2E2 IL4R STAT4 PGLYRP1 TNFAIP6 TMEM179B SH3GL2 IFNA21 IL6ST ANAPC4 CIITA PGM2 PRG3 IL17RC CBLB HMOX1 CAPZA2 WASF3 PSAP TRIM63 H3C14 CCL4L1 KIF5B ATG12 TNF TUBB2B ADGRG3 C1orf35 ANAPC10 BTN3A1 LAIR1 TIRAP FCER1A UBE2M CD4 IL1RAP ITGB7 EDARADD NEDD4L NFKBIB TXLNA MUC13 AP1S2 SMURF1 CCL11 KLHL25 IL3 ALAD VEGFA CLU NLRC5 TMC6 CLEC4D NPC2 WIPF2 IL10 TRIM11 JUP IL33 PRKCSH S100A7 H3C1 ANAPC13 TMED7-TICAM2 IFNA5 GALNS JUNB SLA TNFSF12-TNFSF13 WWP1 GATA3 SIGLEC14 CCNF LAT SLA2 IRF7 ATP6V1D FBXW7 RAB3A SIGLEC10 UBE2U DCTN3 DEFB123 NOD2 TCN1 ATP6V1B1 ERP44 IL17A PTPRC IFNB1 SLAMF7 TAPBP PYGL TUBA3D SOCS2 DCD UBE2H AP2M1 RANBP2 HRNR NCAM1 ITGB2 PLD2 CCR5 NDUFC2 CR1 ATG14 APOB UBE2S TNFSF8 UBE2B EIF4E TNFSF13B ADGRE5 RNF144B UBOX5 RNF19A KBTBD8 TRPC1 IRS2 CALM3 TYROBP MAP3K7 ART1 TRIM21 CALM1 KLHL20 NFKBIE HCK PLD4 PITPNA RNF126 EVL CYSTM1 SRC GM2A FBXO40 LILRB1 ITGA4 TNFRSF9 CALM2 MMP9 UBE2J1 CCL19 CD300A VNN1 VASP PSMA5 CD81 AKT1 UNC13D CEACAM8 PTAFR ADAM8 RICTOR TRIM8 DNAJC13 IMPDH1 HMGB1 CD22 PTK2B IRF6 UBC MAPK7 PTPRJ PPP3CB DEFB114 NUP58 FCGR3A AAMP SLC44A2 NCR3 ATP6V0A2 SPTBN2 COPB1 CXCL10 CANX TNFSF12 ICAM3 RNASE6 UBR1 CD34 KLRC1 INPP5D RNF182 FBXL8 IRF9 OAS1 PSMB9 ERAP2 TRAPPC1 NME1-NME2 PLA2G6 IL6 MAPK9 RPS6KA2 CBL NUP62 PTPN5 RNF34 FBXL13 PSMB3 PPP2CB IFI30 IL18RAP BTBD6 CSF3R DNAJC3 TEC PTPN13 PPP2R5A KIF3C CDK13 DEFA6 KIR2DS2 PPIA PTPN6 DHX58 ASB11 PA2G4 MUC21 POM121 ARMC8 ATOX1 S100A9 SEC24B RNF6 NAPRT AHSG TRIM36 CTSL IRAK4 BPIFA1 FCGR2B NME2 RAPGEF3 PIK3R1 IFI16 PIK3C3 FBXO15 BCL2L11 CYFIP1 HK3 EIF4A2 ORM1 OSTF1 RIPK1 ATP6V0E1 UBE2N IFNA16 UBE2Q2 FUCA1 MNDA TREX1 BTN3A2 GLB1 GAN SERPINA1 PGAM1 FBXO11 NCKIPSD HLA-A HMOX2 TNFRSF12A KIF26A SMAD7 CLEC4G IL2RG ICAM2 RPLP0 PSMC4 DERA CFL1 HBB HECTD2 CAT RAP2C EIF4G3 CSK CTSO FLT3LG GRB10 MLEC PROS1 FN1 POLR3C TRIM46 POLR2E VAV1 CPPED1 CANT1 BPI ITGAX H3C3 IDH1 UBA7 POLR1C PSMC3 AIP CD300E ICAM5 HLA-DQA2 C5 RIPK3 PSME4 POLR3D IL2RA MYD88 CPNE3 CEACAM6 LAMP1 ARPC4 EPPIN KPNA1 HSPA1B HCST NUP42 GAB3 TNFAIP3 SCAMP1 PPBP HSP90AB1 HLA-DRA FBXL22 GRB2 COL1A1 CD8B PAK1 IL15 AP1S3 PPM1B UBE4A TPP2 DTX4 UBE3D IL36R SIGLEC7 BTLA HSP90AA1 RACGAP1 KPNA2 CD79B FBXW8 IRAK3 FTL ZNRF1 NCSTN IL27RA RAP2B C1S SERPINB12 NKIRAS1 TIMP2 UBA52 KLRC4-KLRK1 CLTC GH2 IL36B RNF14 UBA6 CD180 ATP6V1G1 HSPA6 TMT1A NCR1 ASB6 ATP6V0D1 PILRA RBCK1 TRIM29 PIK3CA TRIM10 IFIT2 INPPL1 TRIM71 CTSV IL13 CXCR2 PTEN MALT1 GCA CTSD KLRF1 KLRG1 PSMA4 BIRC2 COL2A1 ACP3 KLHL2 VTN LAIR2 SERPING1 S100B VCL PGRMC1 DUSP3 MS4A2 HSP90B1 RHOU CD79A AKT3 HLA-DQB2 DEFB136 CALR SEC24A ADGRE3 IFI27 TRIM35 LIF MYO5A LAT2 STAT5B ARF1 SIGIRR FBXO9 PSMB1 REG3A CDC23 PNP TNFRSF8 CNTF IP6K2 HNRNPF CASP8 ARPC5 TICAM1 ASB17 IL36G DTX3L MOSPD2 KIF2B H3C2 RASGRP2 ASB9 C1R HRAS UBE2A TAP2 TRAF7 KIR2DL1 IFNA1 CST3 MUC5B IL34 SLC11A1 C4BPA IL17RB SH2B3 OLFM4 KLHL41 KLHL13 CTSB NANOG CLEC4C MPO KIR3DL2 EEA1 PSMB8 RAP1GAP2 GMFG CD58 TRIM50 RALA VIM CYFIP2 DSP CUL5 RAB7A UBA5 IL7 BLK BST1 FBXL14 IFNGR2 IKBKE AP1G1 KPNA3 ORAI1 IFNA6 DCTN4 SUMO1 PTPN9 SIPA1 CLEC5A STUB1 FBXW10 CHRNB4 HTN3 SAA1 BOLA2 LILRA5 CCL5 ADA2 IL7R C4BPB KCNAB2 TLR10 IKBIP HLA-DOA RAPGEF4 LTBR CD1D CARD11 CD226 IFNA13 RNASET2 DCTN1 PSMB4 SIAH2 RPS6KA3 KIF22 CUL2 RHOF SAR1B IRF3 C7 TRAIP PKP1 PSMD2 KLRB1 OSCAR ANAPC2 MAP3K8 COMMD3 IRAK1 OASL GDI2 KIR2DL2 CSF1R TUBA8 MVP MME TUBA3E UBAC1 KRAS TUBA1C FYN IRF8 FZR1 MAPK1 MAP3K14 HSPA1A CEP290 CD47 PRKG1 CASP3 PGLYRP3 TCP1 GLMN COMMD9 FGL2 CD300LF C3AR1 ECSIT CGAS CD200 ATP6V1E2 ZBTB16 TRIM45 SOX2 MAOA TRIM3 BPIFB1 PTPRZ1 IL11RA DUSP7 FOXO1 KLHL22 TNFRSF17 MIB2 ASB1 MTOR IL15RA MUC7 FBXO4 SEC23A IRF5 KLHL11 FBXL19 GHR ISG15 KLC3 NOS3 CSF2RB NFATC1 RPS6KA1 SIGLEC11 CLEC4E ERAP1 FBXO6 STAT2 MYH2 SFTPD TNFRSF13C TUBA3C ELOC AGA CD209 BTN1A1 MAP2K1 ALPK1 UBE2G1 NFKBIA PSMC1 NEU1 CSTB SFTPA1 LTN1 C4A PTPN18 BTNL2 CRP B4GALT1 DHX36 KPNA7 POLR1D IL10RA EP300 CD68 IFNL2 KBTBD6 VAMP3 PELI1 TRIM69 CTSK AGL IL18R1 IL13RA1 RNASE2 TBK1 LILRB3 SVIP IL17RE SERPINB1 PLD1 UBE2V2 SARM1 PIAS1 FSCN1 NUP107 AP2B1 PSMB7 FBXO32 NFATC3 ICOS CAPN1 CPNE1 GLA AGER CTSF MUCL1 CCND1 DEGS1 AHCYL1 TNFSF18 RNF220 VHL DEFB127 NUP153 ACTR1B KLC4 FBXL5 UBE2F SMURF2 HLA-DRB1 PELI3 DYNC1I1 BLMH HTN1 CASP10 RAP1A TRIM14 CNN2 H3C7 HEBP2 CD247 PGLYRP2 NCR2 MEFV MAPK12 PLA2G2A PLPP4 COL3A1 MMP1 UBE2J2 ATP6V0A1 POMC ZEB1 KLHL5 PAK3 RAG1 IL3RA FGR HSPA9 PSMC2 CHIT1 IFIH1 CAB39 CD74 ELK1 SIGLEC6 FBXL16 ACTR2 SIGLEC5 TRIM39 KIF15 TNIP2 NOD1 CDA RAB9B MUC4 EIF4A3 C8B LAG3 NUP37 MLST8 CD19 MX2 H3C11 CDC20 SOD2 TXNDC5 LMO7 ACTR1A DEFB106A FBXL12 F13A1 DEFB116 AP1M1 ATAD3B CLEC4A SIGLEC15 TXNIP PRL UBE2G2 IQGAP2 NDC1 CAPZA1 PKM NPDC1 PTPN12 CENPE C2 PSMD14 NUP50 RAE1 LILRB5 EPPIN-WFDC6 NEDD4 CFB CREBBP ATG5 CSF1 DSG1 LCK DEFB104A PTPN20 BTN2A1 MAPKAPK2 H3C6 S1PR1 SEC61B CLCF1 GSTO1 GBP7 PGLYRP4 STAT3 TRIM31 NCKAP1L PPP3CA CD63 TREML2 BTN2A2 PI3 HERC5 SAMHD1 OSBPL1A ITGAL CRISP3 RILP WASF1 IL12A DYNC1LI2 IL10RB NF2 NUP160 RAF1 IFNA4 RAB14 DZIP3 CRISPLD2 ADAM10 TLR4 SH2B1 TALDO1 AP1S1 IL23R ABCA13 PLPP5 APEH TRIM2 CASP4 C9 OAS3 WIPF3 MIF PTPN7 ASB10 CUL7 KEAP1 MAPKAP1 KIR2DS5 TREM1 UBE2O KIFAP3 DNAJC5 LCN2 PSMA3 ATP6V0A4 TRPM2 CAPZA3 UNC93B1 DEFB134 CMTM6 ZAP70 FBXL7 RPS27A PTPN11 FBXO10 CNPY3 TRIM25 IFNA14 IFNAR1 JAK1 SOD1 ASB16 IFNG LMNB1 UBE2Z PRCP JUN TUBB4B CTSS PDAP1 SHC1 PPP2R5D C1QB PDCD4 PIK3R2 CFHR5 C4B SIAH1 DHX9 SOCS6 ARPC2 SQSTM1 ACTR10 IL20RB GPR84 C8G RASGRP1 UBB PSMD7 ARIH2 PSMD1 HACE1 BIRC5 DEFA1B TIMP1 NBEAL2 AAAS HECW2 OSMR SKP2 GBP5 HEXB LAMTOR3 ICAM1 TYK2 TNFRSF1A JAML PSME1 CD53 ZBP1 LILRB2 BTN3A3 CDC16 ATP6V0B IL26 CLTA FCAR MYLIP HERC2 MAVS ALDOA ARPC1A AP2S1 MMP25 RASGRP4 FBXL3 VAPA TXN ATP6V1C2 IL22 PSMA1 DOK3 MUC5AC CYLD RAB5C SNAP23 CTSZ DEFB103B CRKL LGALS3 ASB8 NCR3LG1 PRSS3 SH2D1B TRIM34 NPEPPS ORMDL3 BRI3 GSDME TRIM38 SIGLEC1 MAP2K6 IL19 PLCG1 PLAC8 VAMP2 BCL6 CDC50A TKFC CD96 BRK1 TNFSF9 CASP9 FCN1 IRS1 FGG CFHR2 KIR2DS4 TLR1 NLRC3 DCTN5 PIK3R3 OLR1 OTUD5 SOS2 PDCD1LG2 MBL2 SLPI PSMD3 IL4 NUP210 LILRA3 PIM1 ACTG1 TXK PIK3CG PDCD1 NIT2 SPTAN1 EIF4G1 PTGES2 IL1RAPL1 DEFB108B PRKACG HLA-DMB ITGB5 DEFB119 SEMG1 NUP93 KLC2 RAB31 SYNGR1 VAMP7 ROCK1 NFASC ENAH MAPKAPK3 ARPC1B HLA-E CAMK2B IL2RB ITGB1 GRN LOC102725035 TLR6 TANK MRC2 DNM3 RASGRP3 NFKB1 FBXW2 CD40LG IFNL1 IL1RN PSTPIP1 RAB3D BTNL8 ATP6V1E1 MAPK11 CSF2 PYGB UFL1 POLR3K IL33R TLR8 GNS TAB1 CD46 CREG1 PIK3R4 GSDMD SEC61G FASLG EIF4E2 GBP6 MAP2K4 XRCC5 WAS TAP1 FGF2 VAV2 WSB1 MKRN1 ATP6V1F PLD3 DEFB105B ELMO2 CBLL2 LONRF1 IQGAP1 BTBD1 PJA2 CD44 ARHGAP9 IFNGR1 STX3 ASB15 RAC1
Column: Data_Sheet_9.XLSX-Immune_System-List_3_of_Immune_System_in_pathcards_of_genecard
Caption: Click here for additional data file

Paper: PMC10568181 (part 1 of 2)
